Paper: PMC6002610
Gene lists read by software from the paper's tables and supplementary files (Rummagene). Names were converted to human gene symbols, whatever the organism studied; row order is not kept.

Column: mmc4.xlsx-DEG_1_vs_1_r-0_7_cluster_lists-Name
Genes (849): A2M, ABCA1, ABCA9, ABCC9, ABLIM1, ABTB3, ACHE, ACKR3, ACOT7, ACOX2, ACSL5, ACTA1, ACVR1B, ADA2, ADAM9, ADAMTS10, ADAMTSL2, ADAT1, ADCY4, ADCY7, ADGRA2, ADGRL4, AEBP1, AFF1, AGTRAP, AJAP1, AKR1A1, ALKAL2, ALS2CL, ANG, ANGPTL2, ANKRD39, ANKRD6, ANO6, ANTXR1, ANXA1, ANXA4, ANXA5, AP2S1, APOA1, ARAP1, ARAP3, ARC, ARHGAP27, ARHGAP42, ARHGAP45, ARHGDIG, ARHGEF3, ARHGEF40, ARL2BP, ARNT, ARRDC4, ARSD, ASB1, ASB2, ATP10A, ATP6AP1, ATP6V0B, ATP8A2, ATPAF2, AXL, B2M, B4GALT1, B4GALT2, BAIAP2L2, BAZ2B, BBS7, BCL11A, BDNF, BHLHE40, BIN2, BLNK, BMERB1, BMP4, BMP5, BMP7, BOK, BRI3BP, BRSK2, BST1, BTK, C14orf119, C1QA, C1QB, C1QC, C1R, C1S, C2orf68, C3, C4A, C7, CACNB3, CACNG2, CACNG3, CALCR, CALML4, CAMK1, CAPS, CARD6, CARD9, CASP1, CASP4, CASP7, CASP8, CASTOR1, CAV1, CAVIN2, CCDC184, CCDC80, CCK, CCKBR, CCND2, CCNL1, CCR5, CD302, CD53, CD68, CD82, CDC25B, CDC34, CDH5, CELF3, CEMIP, CEND1, CFI, CFLAR, CGREF1, CHGA, CHMP1A, CHRD, CHRM4, CHRNA4, CHRNB2, CHST14, CLEC2L, CLEC3B, CLU, CNNM4, CNRIP1, CNTNAP4, COBLL1, COL11A1, COL12A1, COL14A1, COL15A1, COL18A1, COL1A1, COL1A2, COL3A1, COL4A5, COL5A1, COL5A2, COL6A2, COL8A1, COLEC12, CPED1, CPXM1, CREB3L2, CREG1, CRH, CRHBP, CRMP1, CROT, CRTAP, CSF1, CSF1R, CSRNP1, CSTB, CTNNA1, CTSH, CTSO, CTSS, CTXN1, CTXN2, CX3CL1, CXCL10, CXCL12, CXCL16, CXXC5, CYBA, CYBRD1, CYP1B1, CYP20A1, CYP4V2, DCN, DDA1, DDO, DDR2, DDX60, DENND4C, DHRS3, DNAJB5, DNAL4, DOK1, DPF1, DPH6, DPYD, DPYSL5, DRD1, DRG2, DSC3, DUSP1, DUSP14, DUSP4, DUSP5, DUSP6, DYRK3, ECE1, ECM2, EFEMP1, EFEMP2, EFHD2, EGFL7, EGFLAM, EGR1, EGR2, EGR3, EGR4, EHBP1L1, EIF1B, ELF1, ELN, EMCN, ENPP1, ENTPD1, ENTPD6, EPHB3, EPHX1, EPHX2, EPOP, EPS8, EPSTI1, ERAP1, ERAP2, ERBB2, ESYT1, ETV7, EVI2B, EZR, FABP3, FAM111A, FAM163B, FAM222B, FAM43B, FAM89B, FAT4, FBLN1, FBN1, FBXL7, FBXO33, FCHO2, FES, FGD2, FGD6, FHOD1, FKBP10, FKBP5, FLNA, FLOT2, FMO1, FMOD, FN1, FNDC3B, FOLR1, FOS, FOSL1, FOSL2, FOXC1, FOXS1, FRMD4B, FSCN1, FYB1, FYCO1, FZD10, FZD2, FZD6, GAD1, GADD45B, GALNT14, GALNT9, GASK1A, GCNT1, GDPD5, GGCX, GIMAP4, GIMAP6, GJA1, GJB2, GJB6, GLB1, GLB1L, GLIPR1, GLRX2, GLT8D2, GM2A, GMFG, GNB1L, GNG3, GOLGA7B, GP9, GPC4, GPLD1, GPR19, GPR3, GPR34, GPR63, GPR83, GPX8, GRINA, GRM2, GRM8, GRTP1, GSN, HABP4, HAVCR2, HBP1, HCFC1R1, HDAC10, HDAC7, HEATR5A, HERC5, HERC6, HES6, HFE, HK2, HLA-DRA, HMGCLL1, HOMER3, HRH3, HS3ST2, HSF4, HSPG2, HVCN1, HYAL1, ICAM2, IER2, IER5L, IFI35, IFI44, IFI44L, IFIH1, IFIT1, IFITM3, IFITM5, IGDCC3, IGDCC4, IGFBP2, IGSF21, IL17RC, IL1R1, IL27RA, IL6R, ING3, INHBA, INKA2, INO80E, INPP5D, INPPL1, INSYN1, INTS6L, IQGAP1, IRF1, IRF2, IRF2BPL, IRF5, IRF8, IRS1, ITGA1, ITGA6, ITGA7, ITGA9, ITGAL, ITGB1, ITGB2, ITGB5, ITPKB, ITPR2, ITPR3, JAG1, JAM2, JDP2, KANK1, KCNC2, KCNC4, KCNF1, KCNJ13, KCNJ4, KCTD17, KDM5D, KDR, KIAA0040, KIF7, KLF10, KRT25, KRT27, LAMA1, LAMA3, LAMA4, LAMB2, LAPTM5, LCP2, LDLRAD4, LFNG, LGALS3BP, LGALS8, LGMN, LIMA1, LIMD1, LIN7B, LINGO1, LOX, LOXL3, LPAR6, LPCAT2, LRFN1, LRFN4, LRIG1, LRP1, LRP10, LRP4, LRP5, LRRC17, LRRC73, LRRC8C, LRRK1, LRRN2, LTC4S, LUM, LYL1, LYN, LYNX1, LYPLA2, LZTS1, MAGEL2, MANBA, MANF, MANSC1, MAP1LC3A, MAP3K1, MARCHF9, MAST2, MCF2L2, MCHR1, MDFIC, MECOM, MEIOB, MERTK, METTL26, MFGE8, MGST1, MIDN, MIF, MME, MMP11, MMP14, MMP17, MMP2, MOB1A, MOV10, MPZL2, MRC2, MRPL28, MSN, MSRB3, MTRES1, MX2, MXRA8, MYD88, MYH9, MYORG, NAALAD2, NAB2, NAPB, NAPRT, NCKAP1L, NCOR2, NDFIP1, NECTIN1, NET1, NEUROD2, NFE2L2, NFKB1, NFKBIA, NFKBIE, NFKBIZ, NHLRC3, NHSL1, NICOL1, NID1, NID2, NKAIN4, NKD2, NKG7, NKTR, NLRC5, NOCT, NOTCH2, NPL, NPTX2, NPTXR, NPY, NPY1R, NR4A1, NR4A3, NRN1, NT5C, NTRK3, NXPH1, NYNRIN, OAS2, OGN, OLFM2, OMD, OPRK1, OPRL1, OSR1, P2RY12, PAFAH2, PALLD, PAN2, PARP12, PARP14, PARP3, PARP9, PBXIP1, PCCA, PCDH18, PCDHGA12, PCOLCE, PDE4A, PDGFA, PDGFRL, PDLIM4, PEAR1, PER1, PGF, PGGHG, PGM5, PGP, PHLDA2, PHLDB2, PIANP, PIEZO1, PIK3CG, PIM3, PLA1A, PLA2G4A, PLA2G4B, PLAC8, PLAC9, PLAT, PLD1, PLD2, PLD4, PLEKHA2, PLEKHH2, PLK3, PLPP6, PLSCR4, PLVAP, PLXDC1, PML, PNLIPRP2, PNOC, POGLUT3, POLM, POLR2H, PON2, POSTN, PPP1R26, PRELP, PRKCD, PRKD3, PROS1, PRRG3, PSMB3, PSMB8, PSRC1, PTCHD1, PTGIS, PTGS1, PTGS2, PTHLH, PTP4A3, PTPN13, PTPN5, PTPRC, PTPRN2, PVR, RAB1B, RAB3IL1, RAI1, RAI14, RAMP3, RARA, RARRES2, RARS2, RASGRP3, RASL10A, RASL12, RASSF5, RBMS1, RECK, REEP2, REXO4, RGS8, RHBDD1, RHBDD2, RHBDL3, RHOF, RHOJ, RIGI, RIPK4, RMI1, RNASE1, RNASEL, RNF128, RNF149, RNF213, RNPC3, ROGDI, RPL26L1, RPP25, RPRML, RSAD2, RTL5, RTN1, RTN4RL2, RYK, SCAMP5, SCARA5, SCIN, SCPEP1, SCRG1, SDF2L1, SEMA3B, SEMA3D, SERINC5, SERPINB1, SERPINB9, SERPINF1, SERPING1, SERPINH1, SETX, SF3B1, SFRP1, SFT2D2, SGK1, SGMS2, SH3BP1, SKP2, SLC12A7, SLC13A3, SLC13A4, SLC14A1, SLC16A12, SLC17A7, SLC22A6, SLC22A8, SLC25A22, SLC25A25, SLC25A29, SLC26A2, SLC26A7, SLC27A4, SLC2A5, SLC2A6, SLC30A7, SLC32A1, SLC35A2, SLC35D2, SLC35E4, SLC40A1, SLC45A1, SLC46A3, SLC49A3, SLC4A2, SLC4A7, SLC5A5, SLC6A13, SLC6A17, SLC6A20, SLC6A7, SLC7A2, SLC8A2, SLCO2B1, SMC4, SMO, SMOX, SNAPC2, SNCAIP, SNCG, SNTB1, SOD3, SOX11, SP1, SP110, SP140, SPARC, SPNS2, SPRED2, SPRY1, SPRY2, SPRY4, SRGN, SSTR2, STAB1, STARD13, STAT1, STAT5A, STAT6, STC2, STING1, STK16, STK40, STMN3, STOM, STRA6, STUB1, SUCLG2, SULT1C4, SUMO3, SV2A, SVIL, SYN1, SYNE2, SYNGR3, SYT4, SYT5, SYT7, TAFA5, TAGAP, TAL1, TAMALIN, TANC1, TAP1, TAPBPL, TBC1D2B, TBX18, TCF7L2, TCIRG1, TEK, TFPI2, TGFBI, TGFBR2, THAP6, THBS2, THBS4, THEM6, THY1, TIMP3, TIPARP, TJP1, TLN1, TLNRD1, TLR1, TLR3, TM4SF1, TMBIM1, TMCC2, TMEM106A, TMEM11, TMEM130, TMEM132E, TMEM140, TMEM151A, TMEM160, TMEM168, TMEM176B, TMEM178A, TMEM179, TMEM198, TMEM200C, TMEM201, TMEM273, TMEM35B, TMEM59L, TMOD3, TMT1A, TNFRSF19, TNFRSF1A, TNFSF10, TNFSF13, TNNI1, TNS2, TP53, TPRG1L, TRAM1, TRANK1, TREM2, TRIB1, TRIB2, TRIM14, TRIM21, TRIM25, TRIM26, TRIM38, TRIM5, TRIM56, TRIP10, TRIP6, TRPV2, TSHZ1, TTC31, TTC9B, TTPAL, TUBB2B, TUBB3, TUBB4B, TXNIP, UACA, UBA7, UBE2QL1, UNC93B1, USP24, USP53, VCAM1, VCL, VGF, VIM, VIPR1, VOPP1, VPS37B, VSIG4, VSIR, VSTM2B, VSTM2L, WAS, WNK4, WSB1, XK, XPR1, XRN2, YDJC, YOD1, YWHAH, ZBED5, ZBP1, ZCWPW1, ZDHHC14, ZFP36L1, ZNF133, ZNF395, ZNF518A, ZNF624, ZNF7, ZNFX1, ZNHIT1, ZNRF1

Column: mmc5.xlsx-Signature_gene_lists-Microglial_signature_genes_present_in_pig
Genes (567): A2M, ABCA1, ABCB4, ABCC4, ABHD15, ACKR2, ACP3, ACRBP, ACSM5, ADAM28, ADAMTSL4, ADAP2, ADCY7, ADGRG5, ADORA3, ADPGK, ADPRH, ADRB2, ALOX5, ALOX5AP, ANG, ANKRD22, ANKRD44, ANXA2R, AOAH, APBB1IP, APOBR, APOC2, APOC4, ARHGAP15, ARHGAP25, ARHGAP27, ARHGAP30, ARHGAP4, ARHGAP9, ARID3A, ARL11, ARRDC5, ASGR2, ATM, ATP11C, ATP7A, ATP8B4, B3GNT5, B4GALT1, BACH1, BCL2A1, BCO2, BHLHE41, BIN2, BLNK, BMF, BMP2K, BNC2, BTAF1, BTBD19, BTK, C1QA, C1QB, C1QC, C2, C3, C5AR1, C5AR2, CABP4, CACNA2D4, CARD11, CARD14, CARD6, CARD9, CASP1, CASP10, CASP4, CASP8, CASS4, CCDC134, CCDC18, CCL20, CCL3L1, CCL4, CCR1, CCR5, CCRL2, CD14, CD180, CD1D, CD226, CD274, CD300C, CD300LB, CD300LF, CD37, CD4, CD53, CD58, CD68, CD69, CD83, CD84, CD86, CD93, CDCP1, CEBPA, CEP135, CFAP74, CGAS, CH25H, CHEK2, CIITA, CIMAP1B, CISH, CLCN5, CLDN7, CLEC17A, CLEC5A, CLEC7A, CMKLR1, CMTM6, COL8A2, COLGALT1, CPED1, CPVL, CREB3L2, CSF1R, CSF2RB, CSF3R, CTLA4, CTSC, CTSS, CX3CR1, CXCL16, CXCL8, CYP2S1, CYSLTR1, CYTH4, CYTIP, CYTL1, DAB2, DAPP1, DEF6, DENND1C, DENND2D, DENND3, DHRS9, DIAPH2, DISP1, DLEC1, DOCK11, DOCK2, DOCK8, DOK3, DPEP2, DPP4, DPYS, DYNLT4, DZIP1L, EBI3, EDA2R, EGR2, ELF1, ELF4, EMB, EML4, EPSTI1, ERAP2, ERN1, ERP27, EVI2B, F2RL1, FAM111A, FAM177B, FANCD2, FBP1, FCAR, FCGR1A, FERMT3, FFAR4, FGD2, FGD3, FGF20, FGL1, FGL2, FHOD1, FKBP5, FMNL3, FMO4, FOLR2, FOSB, FRRS1, FUT4, GAB3, GAL3ST4, GAPT, GBGT1, GCNT2, GHRL, GIMAP2, GIMAP8, GLIPR1, GMIP, GPR132, GPR160, GPR183, GPR34, GPR65, GPR84, GPRIN3, H2AC20, H2AC21, HACD4, HAMP, HAVCR2, HCK, HCLS1, HELB, HFE, HHEX, HK2, HK3, HLA-DOA, HLA-DRA, HLX, HMOX1, HPGDS, HPSE, HTR2B, IER3, IER5, IFI30, IFNGR1, IFNLR1, IGF2BP3, IGSF10, IGSF6, IKBIP, IKBKE, IKZF1, IL10, IL10RA, IL12RB1, IL13RA1, IL16, IL17RA, IL18, IL1A, IL1RAP, IL2RG, IL4I1, IL4R, IL6R, INKA1, INPP5D, IRAG2, IRAK2, IRAK3, IRF5, IRF8, ITGA9, ITGAL, ITGB2, ITGB3, ITGB7, ITPRIPL1, ITPRIPL2, JAK2, JAK3, KBTBD12, KBTBD8, KCNE3, KCNJ5, KCNK13, KCNK6, KCNMB1, KCNQ1, KCTD12, KLHL6, KYNU, LAPTM5, LAT2, LCP1, LCP2, LHFPL2, LIPC, LIPG, LMNTD2, LNPEP, LPAR2, LPAR5, LPAR6, LPCAT2, LRCH1, LRCH3, LRRC25, LRRK1, LTB4R, LTB4R2, LY75, LY86, LY96, LYL1, LYVE1, LYZ, M1AP, MAF, MAMDC2, MAP3K8, MAP4K1, MERTK, MGAT4A, MILR1, MIS18BP1, MISFA, MKNK1, MLKL, MMP14, MMRN1, MNDA, MR1, MRC1, MRC2, MS4A14, MS4A7, MSR1, MX2, MYC, MYO1F, MYO1G, MYO7A, MYOF, N4BP2, NABP1, NAGA, NCF1, NCF2, NCF4, NCKAP1L, NCMAP, NFAM1, NFATC2, NFKBID, NFKBIZ, NHLRC2, NIBAN1, NLRC4, NLRC5, NLRP3, NPL, NRROS, NUAK2, OLFML2B, OLR1, OSCAR, OSM, OTUD1, OTULINL, P2RY12, P2RY13, P2RY6, P3H2, PAG1, PALD1, PARP14, PARP15, PARVG, PCED1B, PDCD1LG2, PDE3B, PIK3AP1, PIK3CG, PIK3R5, PIK3R6, PLA2G4A, PLA2G7, PLAC8, PLAG1, PLAU, PLAUR, PLBD1, PLCB2, PLCG2, PLD1, PLD4, PLEK, PLK3, PLVAP, PLXDC2, POMK, PPP1R3B, PRAM1, PRDM1, PROX2, PRRG4, PSTPIP2, PTAFR, PTCRA, PTGER4, PTGS1, PTGS2, PTPN6, PTPRC, PTPRJ, PYGL, RAB38, RAB39A, RASAL3, RASGRP4, RASSF10, RBM47, RCN3, REEP4, REL, RESF1, RGS1, RGS18, RGS2, RHBDF2, RHOH, RIPK3, RNF122, RNF125, RNF149, RNF213, RPGRIP1, RPS6KA1, RREB1, RTTN, RUBCNL, RUNX1, RUNX2, S100Z, SAMD9, SAMSN1, SASH3, SCIMP, SCIN, SELL, SERPINA1, SERPINB9, SERPINF2, SFMBT2, SFT2D2, SFXN2, SGK1, SH2B3, SINHCAF, SIRPB2, SKIL, SLA, SLC11A1, SLC16A3, SLC16A5, SLC17A9, SLC1A5, SLC2A5, SLC2A9, SLC37A2, SLC4A7, SLC60A2, SLC67A1, SLC7A7, SLCO2B1, SNX20, SOAT1, SOCS6, SORL1, SOWAHD, SP110, SP140, SPI1, SPN, SPNS3, SPP1, SPPL2A, SPTLC3, SSH2, ST14, ST6GAL1, ST8SIA4, STAB1, STAMBPL1, STARD5, STAT5A, STEAP3, STING1, STK26, STX11, STXBP2, SUCNR1, SUSD3, SUSD6, SYK, SYT6, SYTL3, TAGAP, TAL1, TBC1D2B, TBX19, TBXAS1, TCIRG1, TENT5A, TEP1, TFCP2L1, TFEC, TGFBR1, TGFBR2, THEMIS2, TIFA, TIGD4, TLDC2, TLR1, TLR10, TLR2, TLR3, TLR4, TLR6, TLR7, TLR8, TMC8, TMEM106A, TMEM119, TMEM150B, TMEM154, TMEM156, TMEM236, TMEM255B, TMEM52B, TMEM86A, TMIGD2, TMIGD3, TMPPE, TNF, TNFAIP3, TNFRSF11A, TNFRSF12A, TNFRSF13C, TNFRSF1B, TNFSF13B, TNFSF18, TNFSF8, TOR4A, TRAF3IP3, TREM2, TREML1, TRIM38, TSSK4, TTF2, TUT7, UBA7, UHRF1, UNC93B1, USP53, VAV1, VNN2, VSIG4, WAS, WNT2B, WNT5A, ZBTB26, ZBTB37, ZC3H12A, ZC3H12D, ZFHX3, ZFP36L2, ZMYND15, ZNF217, ZNF660, ZNRF2

Column: mmc5.xlsx-Signature_gene_lists-IEG_signature_genes_present_in_pig
Genes (123): ACKR4, ACOD1, APOLD1, ARC, ARF4, ARHGEF3, ARIH1, ATF3, BCL3, BDNF, BHLHE40, BTG2, CCL2, CCL5, CCN1, CCN2, CCRL2, CD69, CD83, CEBPB, CEBPD, CREM, CSF2, CSRNP1, CXCL10, CXCL11, CXCL2, DUSP1, DUSP2, DUSP5, DUSP6, EGR1, EGR2, EGR3, EGR4, F3, FBXO33, FOS, FOSB, FOSL1, FOSL2, GADD45B, GADD45G, GBP2, GDF15, GEM, HBEGF, HES1, HOMER1, ICAM1, ID2, IER2, IER3, IER5, IFIT1, IFIT2, IFNB1, IKBKE, IL10, IL12B, IL1A, IL23A, IL6, INHBA, IRF1, JUNB, KLF10, KLF2, KLF6, LDLR, MAFF, MAP3K8, MBNL2, MCL1, MMP13, MYC, NCOA7, NFIB, NFKBIA, NFKBID, NFKBIZ, NOCT, NPAS4, NPTX2, NR4A1, NR4A2, NR4A3, NRN1, NUP98, PCDH8, PELI1, PER1, PER2, PIAS1, PLAT, PLAU, PLK2, PPP1R15A, PTGS2, RASD1, RCAN1, RGS1, RGS2, RHEB, SERPINE1, SGK1, SOCS3, SOD2, SRF, THBS1, TLR2, TNF, TNFAIP3, TNFSF9, TRAF1, TRIB1, TSC22D1, TXNIP, VCAM1, WEE1, ZFP36, ZFP36L1, ZFP36L2

Column: mmc3.xlsx-differentially_expressed_genes-GENE_ID
Genes (887): A2M, ABCA1, ABCA9, ABCC9, ABLIM1, ABTB3, ACHE, ACKR3, ACOT7, ACOX2, ACSL5, ACTA1, ACVR1B, ADA2, ADAM9, ADAMTS10, ADAMTS19, ADAMTSL2, ADAT1, ADCY4, ADCY7, ADGRA2, ADGRL4, AEBP1, AFF1, AGT, AGTRAP, AJAP1, AKR1A1, ALKAL2, ALS2CL, ANG, ANGPTL2, ANKRD39, ANKRD6, ANO6, ANTXR1, ANXA1, ANXA4, ANXA5, AP2S1, APOA1, ARAP1, ARAP3, ARC, ARHGAP27, ARHGAP42, ARHGAP45, ARHGDIG, ARHGEF3, ARHGEF40, ARL2BP, ARNT, ARRDC4, ARSD, ASB1, ASB2, ATP10A, ATP6AP1, ATP6V0B, ATP8A2, ATPAF2, AXL, B2M, B4GALT1, B4GALT2, BAIAP2L2, BAZ2B, BBS7, BCL11A, BDNF, BHLHE40, BIN2, BLNK, BMERB1, BMP4, BMP5, BMP7, BOK, BRI3BP, BRSK2, BST1, BTK, C14orf119, C1QA, C1QB, C1QC, C1R, C1S, C22orf39, C2orf68, C3, C4A, C7, CACNB3, CACNG2, CACNG3, CALCR, CALML4, CAMK1, CAPS, CARD6, CARD9, CASP1, CASP4, CASP7, CASP8, CASTOR1, CAV1, CAVIN2, CCDC184, CCDC80, CCK, CCKBR, CCND2, CCNL1, CCR5, CD302, CD53, CD68, CD82, CDC25B, CDC34, CDH5, CELF3, CEMIP, CEND1, CFI, CFLAR, CGREF1, CHGA, CHMP1A, CHRD, CHRM4, CHRNA4, CHRNB2, CHST14, CHST8, CLEC2L, CLEC3B, CLU, CNNM4, CNRIP1, CNTNAP4, COBLL1, COL11A1, COL12A1, COL14A1, COL15A1, COL18A1, COL1A1, COL1A2, COL3A1, COL4A5, COL5A1, COL5A2, COL6A2, COL8A1, COLEC12, CPEB2, CPED1, CPXM1, CREB3L2, CREG1, CRH, CRHBP, CRHR2, CRMP1, CROT, CRTAP, CSF1, CSF1R, CSRNP1, CSTB, CTNNA1, CTSH, CTSO, CTSS, CTXN1, CTXN2, CX3CL1, CXCL10, CXCL12, CXCL16, CXXC5, CYBA, CYBRD1, CYP1B1, CYP20A1, CYP4V2, DCN, DDA1, DDO, DDR2, DDX60, DENND4C, DHRS3, DNAJB5, DNAL4, DOK1, DPF1, DPH6, DPYD, DPYSL5, DRC10, DRD1, DRG2, DSC3, DUSP1, DUSP14, DUSP4, DUSP5, DUSP6, DYRK3, ECE1, ECM2, EFEMP1, EFEMP2, EFHD2, EGFL7, EGFLAM, EGR1, EGR2, EGR3, EGR4, EHBP1L1, EIF1B, ELF1, ELN, EMCN, ENPP1, ENTPD1, ENTPD6, EPHB3, EPHX1, EPHX2, EPOP, EPOR, EPS8, EPSTI1, ERAP1, ERAP2, ERBB2, ESYT1, ETNPPL, ETV7, EVI2B, EZR, FABP3, FAM111A, FAM163B, FAM222B, FAM43B, FAM89B, FAT4, FBLN1, FBN1, FBXL7, FBXO33, FCHO2, FES, FGD2, FGD6, FGFBP3, FHOD1, FKBP10, FKBP5, FLNA, FLOT2, FMO1, FMOD, FN1, FNDC3B, FOLR1, FOS, FOSL1, FOSL2, FOXC1, FOXS1, FRMD4B, FSCN1, FYB1, FYCO1, FZD10, FZD2, FZD6, GAD1, GADD45B, GALNT14, GALNT9, GASK1A, GCNT1, GDPD5, GGCX, GIMAP4, GIMAP6, GJA1, GJB2, GJB6, GLB1, GLB1L, GLIPR1, GLRX2, GLT8D2, GM2A, GMFG, GNB1L, GNG3, GOLGA7B, GP9, GPC4, GPLD1, GPR19, GPR3, GPR34, GPR63, GPR83, GPX8, GRINA, GRM2, GRM8, GRTP1, GSN, GSTA1, GZMB, HABP4, HAVCR2, HBP1, HCFC1R1, HDAC10, HDAC7, HEATR5A, HERC5, HERC6, HES6, HFE, HK2, HLA-DRA, HMGCLL1, HOMER1, HOMER3, HRH3, HS3ST2, HSF4, HSPG2, HVCN1, HYAL1, ICAM2, IER2, IER5L, IFI35, IFI44, IFI44L, IFIH1, IFIT1, IFITM3, IFITM5, IGDCC3, IGDCC4, IGFBP2, IGSF21, IL17RC, IL1R1, IL27RA, IL6R, ING3, INHBA, INKA2, INO80E, INPP5D, INPPL1, INSYN1, INTS6L, IQGAP1, IRF1, IRF2, IRF2BPL, IRF5, IRF8, IRS1, ITGA1, ITGA6, ITGA7, ITGA9, ITGAL, ITGB1, ITGB2, ITGB5, ITPKB, ITPR2, ITPR3, JAG1, JAM2, JDP2, KANK1, KCNC2, KCNC4, KCNF1, KCNJ13, KCNJ4, KCNV1, KCTD17, KDM5D, KDR, KIAA0040, KIF7, KIRREL3, KLF10, KLHL40, KRT25, KRT27, LAMA1, LAMA3, LAMA4, LAMB2, LANCL2, LAPTM5, LCP2, LDLRAD4, LFNG, LGALS3BP, LGALS8, LGMN, LIMA1, LIMD1, LIN7B, LINGO1, LOX, LOXL3, LPAR6, LPCAT2, LRFN1, LRFN4, LRIG1, LRP1, LRP10, LRP4, LRP5, LRRC17, LRRC71, LRRC73, LRRC8C, LRRK1, LRRN2, LSP1, LTC4S, LUM, LYL1, LYN, LYNX1, LYPLA2, LZTS1, MAGEL2, MANBA, MANF, MANSC1, MAP1LC3A, MAP3K1, MARCHF9, MAST2, MCF2L2, MCHR1, MDFIC, MECOM, MEIOB, MERTK, METTL26, MFGE8, MGST1, MIDN, MIF, MME, MMP11, MMP14, MMP17, MMP2, MOB1A, MOV10, MPZL2, MRC2, MRPL28, MSN, MSRB3, MTRES1, MX2, MXRA8, MYD88, MYH9, MYORG, NAALAD2, NAB2, NAPB, NAPRT, NCCRP1, NCKAP1L, NCOR2, NDFIP1, NECTIN1, NET1, NEUROD2, NFE2L2, NFKB1, NFKBIA, NFKBIE, NFKBIZ, NHLRC3, NHSL1, NICOL1, NID1, NID2, NKAIN4, NKD2, NKG7, NKTR, NLRC5, NOCT, NOTCH1, NOTCH2, NPB, NPL, NPTX2, NPTXR, NPY, NPY1R, NR4A1, NR4A3, NRN1, NT5C, NTRK3, NUF2, NXPH1, NXPH4, NYNRIN, OAS2, OGN, OLFM2, OMD, OPRK1, OPRL1, OSBP2, OSR1, P2RY12, PAFAH2, PALLD, PAN2, PARP12, PARP14, PARP3, PARP9, PBXIP1, PCCA, PCDH18, PCDHGA12, PCOLCE, PDE4A, PDGFA, PDGFRL, PDLIM4, PEAR1, PER1, PGF, PGGHG, PGM5, PGP, PHLDA2, PHLDB2, PIANP, PIEZO1, PIGH, PIK3CG, PIM3, PLA1A, PLA2G4A, PLA2G4B, PLA2G7, PLAC8, PLAC9, PLAT, PLD1, PLD2, PLD4, PLEKHA2, PLEKHH2, PLK3, PLPP6, PLSCR4, PLVAP, PLXDC1, PML, PNLIPRP2, PNOC, POGLUT3, POLM, POLR2H, PON2, POSTN, PPP1R26, PRELP, PRIM2, PRKCD, PRKD3, PROS1, PRRG3, PSMB3, PSMB8, PSRC1, PTCHD1, PTGIS, PTGS1, PTGS2, PTHLH, PTP4A3, PTPN13, PTPN5, PTPRC, PTPRN2, PVR, RAB1B, RAB3IL1, RAI1, RAI14, RAMP3, RANBP17, RARA, RARRES2, RARS2, RASGRP3, RASL10A, RASL12, RASSF5, RBM24, RBMS1, RECK, REEP2, REXO4, RGS8, RHBDD1, RHBDD2, RHBDL3, RHOBTB2, RHOF, RHOJ, RIGI, RIPK4, RMI1, RNASE1, RNASEL, RNF128, RNF149, RNF213, RNPC3, ROGDI, RPL26L1, RPP25, RPRML, RSAD2, RTL5, RTN1, RTN4RL2, RYK, SCAMP5, SCARA5, SCIN, SCPEP1, SCRG1, SDF2L1, SEMA3B, SEMA3D, SERINC5, SERPINB1, SERPINB9, SERPINF1, SERPING1, SERPINH1, SETX, SF3B1, SFRP1, SFT2D2, SGK1, SGMS2, SH3BP1, SKP2, SLC12A7, SLC13A3, SLC13A4, SLC14A1, SLC16A12, SLC17A7, SLC22A6, SLC22A8, SLC24A4, SLC25A22, SLC25A25, SLC25A29, SLC26A2, SLC26A7, SLC27A4, SLC2A5, SLC2A6, SLC30A7, SLC32A1, SLC35A2, SLC35D2, SLC35E4, SLC40A1, SLC45A1, SLC46A3, SLC49A3, SLC4A2, SLC4A7, SLC52A3, SLC5A5, SLC6A13, SLC6A17, SLC6A20, SLC6A7, SLC7A2, SLC7A5, SLC8A2, SLCO2B1, SMC4, SMO, SMOX, SNAPC2, SNCAIP, SNCG, SNTB1, SOD3, SOX11, SP1, SP110, SP140, SPARC, SPNS2, SPRED2, SPRY1, SPRY2, SPRY4, SRGN, SSTR2, STAB1, STARD13, STAT1, STAT5A, STAT6, STC2, STING1, STK16, STK40, STMN3, STOM, STRA6, STUB1, SUCLG2, SULT1C4, SUMO3, SV2A, SVBP, SVIL, SYN1, SYNE2, SYNGR3, SYT4, SYT5, SYT7, TAFA5, TAGAP, TAL1, TAMALIN, TANC1, TAP1, TAPBPL, TBC1D2B, TBX18, TCF7L2, TCIRG1, TEK, TFPI2, TGFBI, TGFBR2, THAP6, THBS2, THBS4, THEM6, THY1, TIMP3, TIPARP, TJP1, TLCD3B, TLN1, TLNRD1, TLR1, TLR3, TM4SF1, TMBIM1, TMC7, TMCC2, TMEM106A, TMEM11, TMEM130, TMEM132E, TMEM140, TMEM151A, TMEM160, TMEM168, TMEM176B, TMEM178A, TMEM179, TMEM198, TMEM200C, TMEM201, TMEM273, TMEM35B, TMEM59L, TMOD3, TMT1A, TNFRSF19, TNFRSF1A, TNFSF10, TNFSF13, TNNI1, TNS2, TP53, TPRG1L, TRAM1, TRANK1, TREM2, TRIB1, TRIB2, TRIM14, TRIM21, TRIM25, TRIM26, TRIM38, TRIM5, TRIM54, TRIM56, TRIP10, TRIP6, TRPV2, TSHZ1, TTC31, TTC9B, TTPAL, TUBB2B, TUBB3, TUBB4B, TXNIP, UACA, UBA7, UBE2QL1, UNC93B1, USP24, USP53, VCAM1, VCL, VGF, VIM, VIPR1, VOPP1, VPS37B, VSIG4, VSIR, VSTM2B, VSTM2L, WAS, WNK4, WSB1, XK, XPR1, XRN2, YDJC, YOD1, YWHAH, ZBED5, ZBP1, ZCWPW1, ZDHHC14, ZFP36L1, ZNF133, ZNF395, ZNF518A, ZNF624, ZNF7, ZNFX1, ZNHIT1, ZNRF1
